Paper: PMC11341972
Gene lists read by software from the paper's tables and supplementary files (Rummagene). Names were converted to human gene symbols, whatever the organism studied; row order is not kept.

Column: main.nxml--Unnamed_0
Genes (7): C2, C3, C4A, C5, C6, PSMD1, RPS5
